Source: Rummagene, which extracts columns of genes from supplementary tables. Genes are given as human symbols even where the study used another organism, and not in the table's order.

Genes (9): KIF11, ADAMTS18, ADGRA3, TTC21B, ABCA4, PDZD7, RIMS1, USH2A, TCTN3
Column: v1.xml-Table_1-Gene

Genes (5): CKB, ENO1, PGAM1, CA2, HSPD1
Column: v1.xml-Table_2-Gene

Paper: PMC9211761
